Paper: PMC6468445
Source: Rummagene, which extracts columns of genes from supplementary tables. Genes are given as human symbols even where the study used another organism, and not in the table's order.

Column: cells-08-00258.nxml--Gene_Name
Caption: was performed in MaxQuant software (Supplementary Table S3). The list of coagulation-associated proteins from **Table 1**  MSC and EV proteins associated with blood coagulationMSCYWHAZACTBACTG1A2MGACTN1ANXA5CD59CD9FA5CSRP1FLNAGNB1HSPB1HBBHIST1H3AHIST2H3AH3F3AMYL12AMYH9THRBTLN1VCL
Genes (21): FLNA HSPB1 MYL12A H3-3A MYH9 ACTG1 THRB MSC HBB ACTN1 YWHAZ VCL GNB1 TLN1 CD59 ANXA5 CD9 H3C15 ACTB CSRP1 H3C1
